Paper: PMC9946837
Gene lists read by software from the paper's tables and supplementary files (Rummagene). Names were converted to human gene symbols, whatever the organism studied; row order is not kept.

Column: 41586_2023_5711_MOESM4_ESM.xlsx-H_NuA4_components_Npas4_Trunc-Expression_constructs_used
Caption: and verified overlapping immunostaining of endogenous NPAS4 or ARNT2 and the HA epitope (Fig. **1**)  Summary of peptides obtained in mass spectrometry experiments. For raw data, please see PRIDE repository under accession number PXD038718. Benjamini–Hochberg adjusted P values reported were calculated using EdgeR (v.3.28.1)
Genes (20): ACTL6A ARNT ARNT2 BRD8 DMAP1 EP400 EPC1 EPC2 ING3 KAT5 MBTD1 MEAF6 MORF4L1 MRGBP NPAS4 RUVBL1 RUVBL2 TRRAP VPS72 YEATS4

Column: 41586_2023_5711_MOESM4_ESM.xlsx-I_Peptides_Egr1_IP_293T-Symbol
Genes (687): AAAS ABCE1 ABCF1 ABT1 ACAA1 ACAT1 ACLY ACTA1 ACTG1 ADAR ADD1 ADNP AGK AHCTF1 AIFM1 AIMP2 ALDH18A1 ALDOA AMOT ANAPC10 ANK2 ANLN ANXA2 AP1B1 AP2A2 APEX1 API5 AQR ARID2 ASH2L ATF1 ATF7 ATG7 ATP5ME AURKA BAG2 BARD1 BAZ1A BAZ1B BAZ2A BCAS2 BCL7C BCOR BEND3 BLM BMI1 BMS1 BOLA2 BPTF BRCA2 BRD4 BTAF1 BUB3 C1QBP CALD1 CBX1 CBX2 CBX3 CBX5 CBX8 CCAR1 CCAR2 CCNB1 CCT6A CDC16 CDC20 CDC23 CDC27 CDC5L CDC73 CDCA5 CDK1 CDK2 CDYL CEBPB CEBPZ CECR2 CENPB CEP76 CHAF1A CHAF1B CHD1L CHD3 CHD4 CHD5 CHD7 CHD8 CHEK1 CHERP CIZ1 CKAP2 CKAP4 CKAP5 CLPB CMC2 CMTR1 COA3 COIL CPNE3 CPSF1 CPSF2 CPSF3 CPSF4 CPSF6 CPSF7 CPVL CREB1 CREM CSDE1 CSRP2 CSTF1 CSTF2 CSTF3 CTBP1 CTBP2 CTCF CTR9 CUL1 CUL3 CUL4B CWC15 DACH1 DCAF7 DDB1 DDX1 DDX17 DDX18 DDX21 DDX23 DDX3X DDX3Y DDX41 DDX42 DDX46 DDX47 DDX5 DDX51 DDX52 DEDD DEK DENR DHCR7 DHX15 DHX16 DHX9 DIDO1 DIS3 DMAP1 DNM2 DNMT1 DOCK7 DRC9 DSG2 DSN1 E2F7 EEA1 EED EEF1A1 EEF1B2 EEF1D EEF1G EEF2 EGR1 EHD4 EHMT1 EHMT2 EIF3G ELAVL1 ELMO2 ELOA EMD EP300 EP400 ERCC3 ERH ESF1 ESYT1 EWSR1 EZH2 FAF2 FANCI FARP1 FBRS FLNA FLNB FLOT2 FMR1 FOXC1 FOXK2 FOXP1 FOXP2 FOXP4 FUBP1 FUBP3 FUS FXR1 GABPA GAR1 GATA6 GGH GLYR1 GNA13 GNAI2 GNAI3 GPX4 GPX8 GRB2 GRK6 GRWD1 GTF2I H2AC25 H2AZ2 HACD3 HAUS6 HCFC1 HDAC1 HDAC2 HDAC3 HDX HELLS HMGB3 HMGN1 HNRNPC HNRNPD HNRNPF HNRNPK HNRNPL HNRNPM HNRNPR HNRNPU HOMEZ HSD17B10 HSPA5 HSPA9 HSPB8 ILF2 ILF3 ILKAP INTS10 INTS11 INTS12 INTS5 INTS7 INTS8 IPO5 IPO7 IRF6 IRS4 IWS1 JAK1 JUN JUNB KAT8 KDM1A KDM4B KDM6A KHSRP KIF22 KIF23 KIF2A KIF2C KIF4A KIF4B KIF7 KIFC1 KLF16 KMT2A KMT2D KPNB1 KTN1 LAS1L LEMD3 LENG8 LMNA LMNB1 LMNB2 LRCH2 LRRC1 LRRK2 LRWD1 MACF1 MAFB MAP1A MAP1B MAP4 MATR3 MBD3 MCM2 MCM3 MCM4 MCM5 MCM6 MCM7 MDC1 MDN1 MECP2 MED14 MED16 MED18 MED23 MED24 MFAP1 MGST3 MICU1 MICU2 MIDN MINK1 MIS12 MMAB MND1 MOB1B MOB2 MOG MORC3 MPRIP MRE11 MRM3 MRS2 MSH2 MSH3 MSH6 MTA1 MTA2 MTCH1 MTF2 MYH10 MYH2 MYH6 MYH9 MYL6 NAB1 NAB2 NACA NAT10 NBN NCBP1 NCBP2 NCLN NCOA5 NCOA6 NELFA NELFB NELFE NFIL3 NFU1 NFYC NIPBL NKRF NOC2L NOC3L NOL11 NOL6 NOL9 NOLC1 NONO NOP14 NOP2 NOP56 NOP58 NPM1 NPM3 NR2C2 NR2F6 NSD1 NSD2 NSMCE3 NSMCE4A NSUN5 NTPCR NUDT21 NUF2 NUMA1 NUP50 NUP54 NUP62 NUP85 NUP88 NUP93 NUP98 NVL NXF1 ODR4 OGT ORC2 ORC3 ORC4 PAF1 PARN PARP1 PBRM1 PBX1 PBX2 PBX3 PCBP1 PCBP2 PCBP4 PCNA PDCD11 PDS5A PDS5B PELO PELP1 PGAM5 PHB1 PHB2 PHC1 PHC2 PHF6 PHF8 PHGDH PI4KA PIAS2 PKN3 PLEC PLIN1 PLK1 PLRG1 PMF1 PNO1 POGZ POLDIP3 POLR1D POLR1E POLR1G POLR2A POLR2B POLR2C POLR2D POLR2G PPIA PPIL1 PPIL2 PPIL4 PPM1B PPP1CA PPP1CB PPP1R12A PRDX1 PRDX2 PRKDC PRMT1 PRPF19 PRPF31 PRSS3 PSIP1 PSMC3IP PSPC1 PTBP1 PTBP3 PTK2B PTS PUF60 PWP2 QSER1 RAB5C RAD18 RAD21 RAD50 RAN RB1 RBBP4 RBBP5 RBBP6 RBBP7 RBM10 RBM14 RBM15 RBM17 RBM26 RBM39 RBM4 RBM4B RBM5 RBM6 RBM8A RBP2 RBPJ RCC1 RCC2 RCL1 RCOR1 REST RFC1 RFC2 RFC3 RFC4 RFC5 RFX1 RIF1 RING1 RIOX2 RLF RNF20 RNF40 RNPS1 RPA1 RPA2 RPN1 RPN2 RPP38 RPRD2 RPS19BP1 RRBP1 RREB1 RRM1 RRP1 RRP12 RRP1B RRP8 RSF1 RSRC2 RTCB RXRA RXRB SAFB SAFB2 SARNP SATB2 SCAF8 SCML2 SCRIB SCYL2 SDE2 SDHA SDHB SEC63 SELENOH SENP3 SET SF3A1 SF3A2 SF3A3 SF3B1 SF3B2 SF3B3 SF3B4 SF3B5 SF3B6 SFPQ SFXN1 SIN3A SIX1 SIX4 SKA1 SKI SKP1 SMAD3 SMAD4 SMARCB1 SMC1A SMC2 SMC3 SMC4 SMC5 SMC6 SMNDC1 SND1 SNRPD1 SNRPD2 SNRPD3 SNW1 SON SP1 SPEN SPIN1 SPIN3 SPIN4 SPTBN1 SRBD1 SRCAP SRPRA SRPRB SRRM1 SRRM2 SRRT SRSF1 SRSF2 SRSF4 SRSF5 SRSF6 SRSF7 SRSF8 SSRP1 STAG1 STAG2 STAT3 STK38 STRAP STT3A SUDS3 SUGP2 SUMO1 SUMO3 SUN2 SUPT4H1 SUPT5H SUPT6H SUZ12 SYMPK TAF10 TAF12 TAF4 TAF4B TAF5 TASOR TBL2 TBL3 TCAF1 TECR TERF2 TET2 TFAM TFCP2 THOC1 THOC2 THOC3 THOC5 THOC6 TIMM50 TLK1 TLK2 TOE1 TOMM22 TOMM40 TOP1 TOP2A TOP2B TOP3A TOX3 TOX4 TP53 TPR TPX2 TRIM2 TRIM24 TRIM28 TRIP12 TRMT1L TRPS1 TRRAP TSEN2 TTF2 TXLNA TXLNG U2AF2 U2SURP UBE2S UBE3A UBQLN2 UBTF UHRF1 UPF1 USF2 UTP20 UTP6 VAPB VDAC1 VDAC2 VDAC3 VPS72 VRK1 WAC WAPL WDHD1 WDR3 WDR33 WDR36 WDR5 WDR6 WDR77 XPO1 XRCC5 XRCC6 XRN2 YLPM1 ZC3HC1 ZDBF2 ZFHX4 ZFR ZHX2 ZHX3 ZIC2 ZMYM2 ZMYM3 ZMYM4 ZNF24 ZZZ3

Column: 41586_2023_5711_MOESM4_ESM.xlsx-J_Peptides_Fos-Jun_IP_293T-Symbol
Genes (670): ABCE1 ABCF1 ACIN1 ACLY ACTA2 ACTB ACTBL2 ACTL6A ACTN1 ACTN4 ACTR2 ADAR ADD1 AHNAK AIFM1 ALB ALDH18A1 ALDOA AMOT ANAPC7 ANXA2 AP2B1 APEX1 API5 ARID1A ARID1B ARIH1 ASF1A ATF1 ATF2 ATF3 ATF7 ATP2A2 ATP5F1A ATP5F1B ATP5F1C ATR BACC1 BAZ1A BAZ1B BCAS2 BCL7A BCL7C BCLAF1 BLM BMS1 BNC2 BPTF BRD7 BRD8 BTAF1 BUB3 C1orf35 CAMSAP3 CAPZB CBX1 CBX3 CBX5 CCAR1 CCDC137 CCDC163 CCT3 CCT4 CCT7 CDC23 CDC27 CDC42BPA CDC5L CDK1 CDYL CEBPB CENPB CENPF CEP70 CFL1 CHAMP1 CHD4 CHD7 CHD8 CHERP CHTOP CIRBP CKAP5 CLASP2 CLPX CLTC CMAS COP1 COPS3 COPS4 COXFA4 CPNE2 CPNE3 CPSF2 CPSF6 CPSF7 CREB1 CREB5 CREBBP CSNK1E CSRP2 CSTF1 CSTF2T CSTF3 CTNNA1 CTNND1 CUL1 CUX1 CWC15 CXXC1 CYFIP1 DACH1 DBT DCAF7 DDB1 DDOST DDX1 DDX17 DDX18 DDX19A DDX21 DDX24 DDX39A DDX39B DDX41 DDX46 DDX47 DDX5 DEK DENR DES DHCR7 DHX15 DHX9 DIMT1 DKC1 DNAJA1 DNAJA2 DNAJB11 DNM2 DNMT1 DPF2 DPY19L1 DYNC1H1 DYNLL1 EED EEF1A1 EEF1B2 EEF1D EEF1G EFTUD2 EIF4A1 EIF4A3 EIF4B EIF5B ELAVL1 EP300 EPB41L2 ERH EWSR1 EXOSC2 EXOSC6 EXOSC8 EZR FAR1 FBL FBLL1 FEN1 FIP1L1 FLNA FLNB FNDC3A FOS FOSB FOSL2 FOXC1 FOXP4 FUBP1 FUS FXR1 GAPDH GAR1 GATAD2B GLYR1 GPM6B GPS1 GTF2I GTF3C1 GTF3C3 GTF3C4 GTPBP4 H1-1 H1-10 H1-2 H1-3 H2AC21 H2AZ2 H2BC1 H2BC21 H2BC3 H3C1 H4C1 HCFC1 HDAC1 HDAC2 HDLBP HDX HELLS HIC2 HMGA1 HMGB1 HMGB2 HMGB3 HMGN2 HNRNPA1 HNRNPA2B1 HNRNPA3 HNRNPAB HNRNPC HNRNPD HNRNPDL HNRNPF HNRNPH1 HNRNPH2 HNRNPH3 HNRNPK HNRNPL HNRNPM HNRNPR HNRNPU HOXA13 HOXB9 HOXD13 HSP90AA1 HSP90AB1 HSP90B1 HSPA1A HSPA1L HSPA2 HSPA5 HSPA8 HSPA9 HSPD1 HTATSF1 IK ILF2 ILF3 ILKAP INA INTS14 INTS4 IQGAP1 JAK1 JDP2 JUN JUNB JUND KAT6B KAT7 KAT8 KATNA1 KCTD12 KDM1A KDM6A KHDRBS1 KHSRP KIF23 KIF2A KIF4A KIN KPNA2 KPNA4 KPNB1 LAS1L LEO1 LIMS1 LMNA LMNB1 LRRCC1 LSG1 LUC7L LUC7L2 LUC7L3 MACF1 MACROH2A1 MACROH2A2 MAP1A MAP1B MAP4K4 MAPKAPK2 MATR3 MBTD1 MCM2 MCM3 MCM4 MCM5 MCM6 MCM7 MDM4 MDN1 MED10 MED12 MED13 MED14 MED15 MED16 MED17 MED18 MED21 MED22 MED23 MED27 MED30 MED4 MED6 MFAP1 MGA MOB1A MOB2 MRE11 MSH2 MSH6 MTA1 MTA2 MTHFD2 MYCBP2 MYH10 MYH9 MYL12B NACA NAT10 NCAPG2 NCAPH2 NCBP1 NFATC3 NFIL3 NKAP NKRF NOC2L NOC3L NOLC1 NONO NOP2 NOP56 NOP58 NPM1 NR2F1 NSF NSMCE1 NUCLEOLIN NUDT21 NUMA1 NUP107 NUP155 NUP160 NUP188 NUP210 NUP214 NUP35 NUP54 NUP62 NUP93 NXF1 NXT1 OGT PA2G4 PAF1 PARP1 PAXIP1 PBRM1 PBX2 PCBP1 PCBP2 PCNA PDCD11 PDS5A PDS5B PFKFB2 PFKFB3 PFKL PGAM5 PHB2 PHF2 PHF8 PI4KA PIAS2 PLEC PLG PLK1 PNN POLDIP3 POLR2A POLR2B POLR2C POLR2E POLR2H POU2F1 PPHLN1 PPIA PPIB PPIL4 PPP1CA PPP1CB PPP1R12A PPP2CA PPP2R1A PPP2R2A PQBP1 PRDX1 PRDX2 PRKDC PRMT1 PRMT5 PROSER1 PRPF19 PRPF31 PRPF4 PRPF40A PRPF6 PRPF8 PRPH PSIP1 PSPC1 PTBP1 PUF60 QKI RAD18 RAD21 RAD50 RAE1 RAN RANBP1 RANBP2 RANGAP1 RBBP4 RBBP5 RBBP7 RBFOX2 RBM10 RBM14 RBM17 RBM25 RBM28 RBM39 RBM4 RBM5 RBM8A RBMX RBPJL RCC1 RCC2 RCL1 RCOR1 REST RFC1 RFC2 RFC3 RFC4 RFC5 RIF1 RING1 RNF20 RNF40 RNPS1 RPL10A RPL14 RPL22 RPL23 RPL24 RPL37A RPL4 RPLP2 RPN1 RPRD1B RPS14 RPS15A RPS16 RPS19BP1 RPS2 RPS23 RPS25 RPS3 RPS3A RPS4X RPS6 RPS9 RRBP1 RRP12 RUVBL1 RUVBL2 SARNP SART1 SATB1 SATB2 SCAF8 SCN4B SCYL2 SERINC1 SET SF1 SF3A1 SF3A3 SF3B1 SF3B2 SF3B3 SF3B4 SF3B6 SFPQ SGF29 SIN3A SKP1 SLAIN2 SLC25A11 SLC25A22 SLC25A3 SLC25A4 SLC25A5 SMARCA1 SMARCA2 SMARCA4 SMARCA5 SMARCAD1 SMARCB1 SMARCC1 SMARCC2 SMARCD1 SMARCD2 SMARCD3 SMARCE1 SMC1A SMC2 SMC3 SMC4 SMC5 SMNDC1 SMU1 SND1 SNRNP200 SNRNP70 SNRPA SNRPA1 SNRPB SNRPC SNRPD1 SNRPD2 SNRPD3 SNRPF SNU13 SNW1 SPIN1 SPIN4 SPTA1 SPTAN1 SPTB SPTBN1 SRBD1 SRCAP SRP9 SRPRB SRRM2 SRRT SRSF1 SRSF11 SRSF2 SRSF3 SRSF4 SRSF5 SRSF6 SRSF7 SSR1 SSR4 SSRP1 STAG1 STAG2 STK38 STK38L STK40 STRAP SUB1 SUMO2 SUN2 SUPT16H SUPT20H SUPT5H SUPT6H SYNCRIP SYNE1 TADA1 TADA3 TAF12 TAF4 TAF4B TAF5 TAF6 TAF6L TAF9 TARDBP TBL2 TCERG1 TCOF1 TERF2IP TFCP2 TFIP11 THBS1 THOC1 THOC2 THOC5 THRAP3 TLK1 TMA7 TMPO TOP1 TOP1MT TOP2A TOP2B TOX3 TP53 TP53BP1 TPM1 TPR TRIM24 TRIM28 TRIM33 TRIP12 TRRAP TUBA1A TUBB TUBB1 TUBB2A TUBB3 TUBB4B TXLNA U2AF2 U2SURP UBA52 UBE2S UBTF USF1 USF2 USP11 USP48 USP7 VARS1 VDAC1 VDAC2 VDAC3 VIM VPS72 VRK1 WAPL WDR33 WDR43 WDR5 WDR6 WDR82 WTAP XAB2 XRN2 YBX1 YEATS4 YWHAE YWHAG ZBTB10 ZFR ZMYM2 ZMYM3 ZMYM4 ZNF207 ZNF326 ZNF580

Column: 41586_2023_5711_MOESM4_ESM.xlsx-K_Peptides_Npas4-Arnt_IP_293T-Symbol
Genes (487): A2ML1 ABCD3 ABCE1 ABI3 ACAA1 ACLY ACOT8 ACTA1 ACTG1 ADAR AHCTF1 AHR AHRR AIFM1 ALG13 ALYREF AMOT ANXA2 APOD ARNT ARNT2 ASAH1 ASPM ATF1 ATF7 ATP5MK AURKA AURKB AZGP1 BAZ1A BAZ1B BAZ2A BCAS2 BLMH BRD7 BRD8 BTAF1 BUB3 C1QBP CBLL1 CBX1 CBX3 CBX5 CCNA2 CCNB1 CDC27 CDC42 CDC45 CDC5L CDC6 CDCA2 CDCA5 CDK1 CDK2 CDK3 CDK8 CDKN2A CDSN CEBPZ CEPT1 CHD3 CHD4 CHD5 CHERP CIRBP CKAP4 CKAP5 CMC2 CNOT1 COIL COPA CPNE3 CPSF1 CPSF6 CPT1A CPVL CREB1 CSRP2 CTBP2 CTSA CUL1 CUL2 DCAF7 DDB1 DDX10 DDX17 DDX18 DDX21 DDX23 DDX24 DDX28 DDX31 DDX3X DDX3Y DDX42 DDX47 DDX5 DDX50 DDX51 DDX52 DHX15 DHX16 DHX30 DHX37 DHX38 DHX9 DIS3 DKC1 DMAP1 DMBT1 DPP7 E2F6 ECM1 EED EEF1A1 EEF1G EHMT1 EI24 EIF3A EIF3B EIF3C EIF3D EIF3F EIF3G EIF3I EIF3K EIF3L ELAVL1 ELOB ELOC EMD ENY2 EP400 EPC1 EPC2 ESYT2 EZH2 FABP5 FAF2 FANCI FBXW7 FKBP8 FLNA FOXC1 FUBP3 FUS FXR1 FXR2 GAR1 GCN1 GGCT GGH GLYR1 GNL3 GNL3L GNPAT GSK3A GTPBP4 H2AC25 H2AZ2 HACD3 HADHA HBB HCFC1 HDAC1 HDAC2 HDX HELLS HIF1A HNRNPC HNRNPD HNRNPF HNRNPK HNRNPL HNRNPM HNRNPR HNRNPU HSPA5 HSPA9 HSPB1 HSPB8 ICMT IGK ILF2 ILF3 ING3 IRS4 ITPR3 JAK1 JUN KAT2A KAT2B KAT5 KDM1A KHSRP KIF11 KIF6 KPLCE KRI1 KRR1 LACTB LAS1L LMO7 LONP2 MAP1B MATR3 MAX MBD3 MBTD1 MCM3 MCM5 MCM7 MDN1 MEAF6 MED1 MED10 MED11 MED12 MED13 MED14 MED15 MED16 MED17 MED18 MED20 MED21 MED22 MED23 MED24 MED25 MED26 MED27 MED28 MED29 MED30 MED4 MED6 MED7 MED8 MED9 MFAP1 MGST2 MRGBP MSH2 MSH6 MTA1 MTA2 MTMR6 MTMR9 MTPAP MUCL1 MYCBP MYH9 MYL6 MYO1C MYO9A MYO9B NAA10 NAA11 NAA30 NAA35 NAA38 NCBP1 NCBP2 NFIL3 NHP2 NIPBL NOC2L NOC3L NOL6 NOL7 NOL9 NONO NOP56 NOP58 NPAS1 NPAS4 NPM1 NSD2 NTPCR NUDT21 NUMA1 NUP93 NVL NXF1 OBSL1 OGT OTUD4 PABPC1 PABPN1 PARP1 PBRM1 PBX1 PCBP1 PCBP2 PDCD11 PDS5A PELO PELP1 PGAM5 PHF8 PHGDH PHIP PIP PLIN1 PLK1 PNKD POLDIP3 POLR1C POLR1G POLR2A POLR2B POLR2C POLR2G POLR2I POP1 POP7 PPIA PPIL1 PPP1CA PPP1CB PPP1R12A PPP1R3A PPP2R1A PRDX1 PRDX2 PRDX4 PRKDC PRPF19 PRPF31 PSPC1 PTBP1 PTCD3 PTOV1 PUSL1 RAD21 RAD50 RBBP4 RBBP5 RBBP7 RBM10 RBM15 RBM17 RBM22 RBM28 RBM3 RBM39 RBM5 RBM8A RBMX RBP2 RCC1 RCN2 RCOR1 RFC1 RFC2 RFC3 RFC4 RFC5 RIF1 RING1 RMP64 RNPS1 RPA1 RPL14 RPN1 RPP30 RPP38 RPRD2 RPS19BP1 RRBP1 RRP12 RRP15 RRP1B RRP7A RRP8 SAFB SAFB2 SATB2 SBSN SCN2A SDHA SDHB SEC63 SENP5 SF3A1 SF3A2 SF3A3 SF3B1 SF3B2 SF3B3 SF3B4 SF3B6 SFPQ SGF29 SGPL1 SIM2 SIN3A SKI SKP1 SLC25A10 SLIRP SMARCB1 SMC1A SMC2 SMC3 SMC4 SMNDC1 SMU1 SNRPD1 SNRPD2 SNRPD3 SNW1 SPEN SPIN1 SPTBN1 SRBD1 SRP14 SRPRB SRRM1 SRRM2 SRRT SRSF1 SRSF2 SRSF3 SRSF5 SRSF6 SRSF7 SRSF8 SRSF9 SSRP1 STK38 SUGP2 SUN2 SUPT4H1 SUPT5H SYMPK TADA1 TADA3 TAF10 TAF5L TAF6L TAF9 TAF9B TASOR TBL2 TBPL2 TECR TEX10 TFAM THOC2 THOC3 TIMM50 TOE1 TOP2A TOP2B TP53 TPM2 TPX2 TRA2A TRA2B TRAF4 TRIM24 TRIM28 TRIP12 TRMT1L TRRAP TXLNB U2AF2 U2SURP UBE2S UHRF1 VAC14 VAPB VPS16 VPS72 WDR5 WDR77 WIZ XPO1 XRCC6 ZDBF2 ZFR ZMYM2 ZMYM3 ZMYM4 ZZZ3

Column: 41586_2023_5711_MOESM4_ESM.xlsx-K_Peptides_Npas4-Arnt_IP_293T-Symbol_1
Genes (1514): AAAS AAR2 ABCB10 ABCB6 ABCB7 ABCD1 ABCD3 ABCF1 ABCF2 ABHD12 ABT1 ACAD9 ACBD5 ACIN1 ACLY ACOT8 ACOT9 ACOX1 ACSL3 ACTL6A ACTR1A ACTR2 AFG2A AFG2B AFG3L2 AGAP1 AGK AHCTF1 AHDC1 AHR AHRR AIP AK2 AKAP1 AKAP8 AKAP8L ALDH18A1 ALDH3A2 ALDOA ALG13 ALKBH5 AMBRA1 ANAPC1 ANAPC10 ANAPC16 ANAPC4 ANAPC7 ANKLE2 ANKRD28 ANO7 AP1B1 AP2A1 AP2A2 AP2B1 AP2M1 AP2S1 AP3M1 APOB AQR ARAF ARCN1 ARF3 ARF4 ARFIP1 ARHGAP21 ARHGEF39 ARID1A ARID2 ARID3B ARID4B ARL1 ARL13B ARMC6 ARNT ARNT2 ASH1L ASPH ASPM ATAD3A ATAD3B ATAD5 ATF1 ATF2 ATF3 ATF7 ATF7IP ATG7 ATM ATP1B3 ATP2A1 ATP2A2 ATP2B1 ATP5F1C ATP5F1D ATP5MF ATP5MK ATP6V0D1 ATXN2 ATXN2L ATXN7L2 ATXN7L3 AUP1 AURKA AURKB B3GALT6 B3GAT3 B4GAT1 BACC1 BAG2 BAG5 BAG6 BAZ1A BAZ2A BCL2L12 BCL7C BCLAF1 BCOR BCORL1 BLVRA BMI1 BMS1 BNC2 BOP1 BPTF BRCA1 BRCA2 BRD7 BRD8 BRMS1 BSG BTAF1 BUB3 BUD23 BYSL C1QBP C1RL C5orf24 C8orf33 CAD CAMSAP3 CANX CAPZA1 CAPZA2 CBLL1 CBX1 CBX4 CBX5 CBX6 CC2D1A CCAR2 CCDC102A CCDC137 CCDC47 CCDC59 CCDC8 CCDC85C CCNA2 CCNB1 CCNH CCNK CCNT1 CCT2 CCT3 CCT4 CCT5 CCT6A CCT6B CCT7 CCT8 CCZ1 CD1B CD2BP2 CDC16 CDC23 CDC27 CDC42 CDC42BPA CDC42EP1 CDC45 CDC6 CDC73 CDCA2 CDCA5 CDCA8 CDK1 CDK2 CDK3 CDK4 CDK5 CDK5RAP1 CDK9 CDKAL1 CDKN2A CDYL CEBPZ CECR2 CELF1 CELSR3 CENPB CENPH CENPN CENPQ CENPU CEP131 CEP78 CEPT1 CERS1 CETN2 CFAP20 CFAP410 CFL1 CHAF1B CHAMP1 CHCHD1 CHCHD3 CHCHD4 CHD1L CHD7 CHD8 CHEK1 CHLSN CHMP2A CHORDC1 CHST14 CHTOP CIAO2B CKAP2 CKAP4 CKAP5 CKMT1A CLINT1 CLK1 CLNS1A CLP1 CLPB CLPX CLTA CLTB CMAS CMTM8 CNN2 CNN3 CNOT1 CNOT10 CNOT2 CNOT3 CNOT9 CNP COA3 COIL COP1 COPA COPB1 COPB2 COPE COPG1 COPS8 CORO1C COX11 COX15 COXFA4 CPNE3 CPSF1 CPSF3 CPSF7 CPT1A CPVL CREB1 CREBBP CSNK1D CSNK1E CSNK2A1 CSNK2A2 CSRP2 CSTF3 CTBP1 CTBP2 CTC1 CTCFL CTPS1 CTR9 CTTN CUL2 CUL7 CUX1 CYFIP1 CYFIP2 DAP3 DAXX DBT DCAF7 DCXR DDB1 DDOST DDX1 DDX10 DDX18 DDX19A DDX20 DDX24 DDX27 DDX28 DDX31 DDX39A DDX47 DDX49 DDX50 DDX51 DDX52 DDX54 DDX6 DEK DGKE DHCR7 DHFR DHRS7B DHX33 DHX36 DHX37 DHX40 DIDO1 DIMT1 DIS3 DLAT DLST DLX5 DMAP1 DNA2 DNAAF5 DNAH3 DNAJA1 DNAJA2 DNAJB1 DNAJB11 DNAJB12 DNAJB14 DNAJB2 DNAJB6 DNAJB8 DNAJC10 DNAJC13 DNAJC7 DNM2 DNPEP DNTTIP2 DPF2 DPM1 DR1 DRG1 DSG4 DUS1L DYNC1H1 DYNC1I2 DYNC1LI1 DYNLRB1 E2F6 E2F7 EDC4 EED EEF1B2 EEF1G EEF2 EGFL6 EHD4 EHMT1 EHMT2 EI24 EIF3E EIF3H EIF3M EIF4A1 EIF4A2 EIF4A3 EIF4B EIF4E2 EIF6 ELAC2 ELOA ELOB ELOC ELP1 EMD EN2 EP400 EPC1 EPC2 EPRS1 ERAL1 ERF ERLIN1 ERLIN2 ESCO2 ESS2 ESYT1 ESYT2 ETFA ETV3 EWSR1 EXD2 EXOC4 EXOC7 EXOSC10 EXOSC2 EXOSC3 EXOSC6 EXOSC9 EXT2 EYA3 EZH2 FAF2 FAM120A FANCD2 FANCI FAR1 FARSA FASN FASTKD1 FASTKD3 FASTKD5 FBRS FBXL12 FBXW7 FDFT1 FEN1 FIGNL1 FKBP8 FLYWCH1 FMR1 FOXC1 FOXG1 FOXK2 FRG1 FTSJ3 FUBP1 FUBP3 FXR1 FXR2 FYTTD1 G3BP1 G3BP2 GCN1 GDAP1 GGH GIGYF2 GLE1 GLUD1 GNAI3 GNAS GNB2 GNL2 GNL3 GNL3L GNPAT GOLGB1 GPATCH4 GPI GPX1 GPX4 GPX8 GRB2 GRWD1 GSK3A GSK3B GTF2I GTF3C1 GTF3C2 GTF3C3 GTF3C4 GTF3C5 GTF3C6 GTPBP4 GTPBP6 GTSE1 GUF1 H1-10 H1-2 H1-3 H3-7 H3C15 HACD3 HACL2 HADHA HADHB HAUS5 HAUS7 HAUS8 HAX1 HCFC1 HDAC2 HDGFL2 HDLBP HEATR1 HELLS HELZ HIC2 HIF1A HIGD1A HIRIP3 HK1 HK2 HLTF HMG20A HNRNPH1 HNRNPH3 HNRNPLL HNRNPUL1 HOXB13 HOXB9 HOXC11 HOXC13 HOXD13 HP1BP3 HPRT1 HSD17B10 HSD17B11 HSD17B12 HSD17B4 HSDL1 HSDL2 HSP90AA1 HSP90AB1 HSP90B1 HSPA14 HSPA6 HSPA8 HSPD1 HSPH1 HUWE1 IGF2BP1 IGF2BP3 IGLL5 IKBKG IMMT IMP4 IMPDH2 INCENP ING3 INO80E INTS1 INTS11 INTS12 INTS13 INTS14 INTS2 INTS6 INTS7 INTS8 IQCB1 IQGAP1 IQGAP2 IQGAP3 IQSEC1 IQSEC2 IRAK1 IRF2BP1 IRS4 ISY1 ITM2C JAK1 JAZF1 JPH1 JUN JUNB KANSL3 KAT14 KAT2A KAT2B KAT5 KAT6A KCTD12 KCTD17 KDM1A KDM2A KDM2B KDM6A KIF18B KIF20A KIF22 KIF23 KIF2C KMT2A KMT2B KMT2D KNOP1 KPNA1 KPNA3 KPNA4 KPNB1 KRI1 KRR1 KTI12 L3MBTL2 L3MBTL3 LACTB LAGE3 LANCL2 LARP4 LARP4B LAS1L LEF1 LEMD3 LENG8 LMO7 LONP1 LONP2 LPCAT2 LPCAT4 LRPPRC LRR1 LRRC41 LRWD1 LSM12 LSM14B LTN1 LUC7L2 LUC7L3 LZIC MACF1 MAD2L1 MAGED1 MAGED2 MAGED4 MAGOH MAIP1 MAK16 MAP1A MAP1B MAP4K4 MAP7 MAP7D1 MAP7D2 MAP7D3 MAPK1 MAU2 MAX MBIP MBTD1 MCL1 MCM10 MCM3 MCM3AP MCM4 MCM5 MCM7 MCM8 MCM9 MCRS1 MDC1 MDN1 MEAF6 MECOM MED1 MED10 MED11 MED12 MED12L MED13 MED14 MED15 MED16 MED17 MED18 MED20 MED21 MED22 MED23 MED24 MED25 MED26 MED27 MED28 MED29 MED30 MED31 MED4 MED6 MED7 MED8 MED9 MEN1 MGA MGAT2 MGST3 MICOS13 MICU2 MIMS1 MINK1 MISO1 MKI67 MKKS MLEC MLF2 MLLT3 MMP24OS MOGS MORC4 MORF4L1 MORF4L2 MRE11 MRFAP1 MRGBP MRPL12 MRPL15 MRPL17 MRPL2 MRPL20 MRPL22 MRPL37 MRPL39 MRPL4 MRPL44 MRPS10 MRPS14 MRPS15 MRPS16 MRPS17 MRPS18B MRPS21 MRPS22 MRPS23 MRPS25 MRPS26 MRPS34 MRPS35 MRPS5 MRPS6 MRPS7 MRPS9 MSH2 MSH3 MSH6 MSI1 MSI2 MTF2 MTHFD1 MTHFD1L MTHFD2 MTMR6 MTMR9 MTNAP1 MTOR MTPAP MTX1 MYBBP1A MYCBP MYCBP2 MYL6 MYL6B MYO1B MYO1C MYO5B MYO9A MYO9B NAA10 NAA30 NAA35 NAA38 NAP1L1 NCAPD3 NCAPG2 NCAPH2 NCBP2 NCLN NCOR1 NDUFA11 NDUFA13 NDUFA5 NDUFA9 NDUFAF3 NDUFB10 NDUFB11 NDUFB4 NDUFS2 NDUFS3 NDUFS7 NEDD8 NELFA NFATC1 NFATC3 NFIL3 NFIX NFXL1 NIFK NIPBL NIPSNAP1 NISCH NKRF NKX2-1 NLRX1 NMD3 NME2 NME3 NOA1 NOC2L NOC3L NOC4L NOL6 NOL9 NOM1 NOMO3 NOP14 NOP2 NOP53 NOP58 NOSIP NPAS1 NPAS4 NR2F1 NSA2 NSD1 NSD2 NSF NSMCE4A NSUN5 NT5DC2 NTPCR NUFIP1 NUMA1 NUP107 NUP133 NUP153 NUP155 NUP160 NUP188 NUP205 NUP210 NUP214 NUP35 NUP37 NUP43 NUP54 NUP62 NUP88 NUP93 NUP98 NVL OBI1 OBSL1 ODR4 OGT OPA3 ORC1 ORC3 ORC4 ORC5 OSBPL6 OSBPL8 OSGEP OTUD4 PABPC4 PABPC4L PAICS PALB2 PATZ1 PAX6 PAXBP1 PAXIP1 PBRM1 PBX1 PBX2 PCBP1 PCBP2 PCBP4 PCF11 PCGF1 PCGF5 PCGF6 PCID2 PCNA PCNX1 PDCD11 PDCD6 PDHA1 PDHB PDK3 PDLIM5 PDS5A PDS5B PEAK3 PELO PELP1 PES1 PEX14 PEX19 PEX3 PFDN2 PFKFB3 PFKL PFKM PFKP PFN2 PGAM5 PGRMC1 PHB1 PHB2 PHC1 PHC2 PHF10 PHF14 PHF3 PHF8 PHGDH PI4KA PIAS2 PIMREG PIP5K1A PISD PJA1 PKN2 PKNOX1 PLEKHG4 PLEKHH3 PLK1 PLPP6 PML PMVK PNISR PNKD PNO1 PNPLA2 PNPLA6 PNPLA7 POLD1 POLD2 POLDIP2 POLDIP3 POLE POLR1A POLR1C POLR1G POLR2G POLR2H POLR2J2 POLRMT POM121C POP1 POP4 POP7 POU2F1 PPAN PPIE PPIL2 PPP1CB PPP1CC PPP1R10 PPP2CA PPP2R1A PRB1 PRCC PRDX1 PRDX3 PRDX4 PREB PRMT1 PRMT5 PRPF3 PRPF31 PRPF38A PRPF40A PRPH PRRC2A PRRC2B PRRC2C PSAT1 PSIP1 PSMA2 PSMA3 PSMA4 PSMA5 PSMA6 PSMA7 PSMB1 PSMB2 PSMB3 PSMB4 PSMB6 PSMC1 PSMC2 PSMC3 PSMC4 PSMC5 PSMC6 PSMD1 PSMD10 PSMD14 PSMD2 PSMD3 PSMD4 PSMD6 PSPC1 PTBP1 PTBP3 PTCD3 PTDSS1 PTOV1 PTPN13 PURA PUSL1 PWP1 PYCR1 PYCR3 QKI QSER1 RAB13 RAB18 RAB34 RAB5C RABGAP1 RACGAP1 RACK1 RAD18 RAD21 RAD50 RAD51 RAD54L2 RAF1 RAI1 RANGAP1 RAVER1 RB1 RBBP5 RBBP6 RBBP7 RBFOX2 RBFOX3 RBM10 RBM12 RBM14 RBM15B RBM17 RBM26 RBM27 RBM28 RBM3 RBM33 RBM34 RBM4 RBM4B RBM5 RCC1 RCC2 RCL1 RCN2 RCOR1 RDH13 REPIN1 RFC1 RFC2 RFC3 RFC4 RFC5 RGPD5 RHEB RLF RLIM RMP64 RNASEL RNF40 RPA1 RPF1 RPF2 RPL10 RPL10A RPL11 RPL12 RPL13 RPL13A RPL14 RPL15 RPL18 RPL18A RPL19 RPL21 RPL22 RPL24 RPL26L1 RPL27 RPL27A RPL28 RPL29 RPL3 RPL31 RPL34 RPL35 RPL35A RPL37A RPL4 RPL5 RPL6 RPL7 RPL7A RPL7L1 RPL8 RPL9 RPLP0 RPLP1 RPLP2 RPN1 RPN2 RPP30 RPP38 RPP40 RPS10 RPS11 RPS13 RPS14 RPS15A RPS16 RPS18 RPS19BP1 RPS2 RPS23 RPS24 RPS25 RPS27 RPS3 RPS3A RPS4X RPS4Y1 RPS4Y2 RPS5 RPS6 RPS7 RPS8 RPS9 RPSA RPUSD3 RRBP1 RREB1 RRM1 RRP1 RRP12 RRP15 RRP7A RSF1 RTCB RTEL1 RTF1 RUSF1 RYBP SACK1H SAMD1 SAMD11 SAP130 SAP30BP SAPCD2 SAR1A SARM1 SART1 SAV1 SCAF8 SCARF1 SCCPDH SCD SCFD1 SCML2 SCO2 SDAD1 SDF2 SDF2L1 SDHA SDHB SEC22B SEC24C SEC61A1 SEC61B SEC61G SEC63 SEH1L SEMA3B SENP1 SENP3 SENP5 SERAC1 SERPINH1 SETD1A SETD2 SF3B5 SFXN1 SFXN2 SFXN4 SGF29 SGO1 SGPL1 SHROOM1 SIM2 SIMC1 SIN3A SIX1 SKI SKIC8 SKP1 SLAIN2 SLC16A1 SLC1A4 SLC1A5 SLC25A1 SLC25A10 SLC25A11 SLC25A13 SLC25A17 SLC25A21 SLC25A22 SLC25A3 SLC25A4 SLC25A40 SLC27A2 SLC27A4 SLC30A9 SLC38A1 SLC3A2 SLC7A5 SLIRP SLIT2 SLITRK5 SLTM SLU7 SLX4IP SLX9 SMARCA1 SMARCB1 SMARCC1 SMARCC2 SMARCD1 SMARCD2 SMARCD3 SMARCE1 SMC1A SMC2 SMC3 SMC4 SMC5 SMC6 SMCHD1 SMG8 SMN1 SMNDC1 SND1 SNF8 SNRPA1 SNRPB2 SNRPD3 SNRPF SNX27 SNX9 SOCS2 SON SORT1 SP1 SPDL1 SPEN SPIN1 SPINDOC SPNS1 SPOUT1 SPTAN1 SPTBN1 SPTLC1 SPTY2D1 SQOR SRBD1 SRCAP SRP14 SRP68 SRP72 SRPRA SRPRB SRSF2 SRSF4 SRSF9 SSBP1 SSR1 SSR3 SSR4 STARD7 STAT3 STAU1 STAU2 STEEP1 STK11IP STK3 STK38 STK38L STOML2 STRAP STRBP STT3A STX17 SUCLG2 SUDS3 SUGCT SUN2 SUPT20H SUPT3H SUPT7L SUZ12 SYMPK TADA1 TADA2B TADA3 TAF10 TAF12 TAF4 TAF5L TAF6L TAF9 TAF9B TAMM41 TAOK2 TARBP1 TARS2 TASOR TAX1BP3 TBL2 TBL3 TBPL2 TCAF1 TCERG1 TCF20 TCOF1 TCP1 TDP2 TDRKH TECR TEFM TENT4B TERF2IP TET1 TET2 TEX10 TFAM TFAP4 TFB2M TFPT THEM6 THOC1 THOC2 THOC3 THOC6 THRAP3 TICRR TIGD5 TIMM17B TIMM21 TIMM23 TIMM50 TIMMDC1 TLE3 TMA16 TMEM126B TMEM161A TMEM165 TMEM177 TMEM201 TMEM209 TMEM33 TMEM70 TMPO TNRC18 TOE1 TOMM22 TONSL TOR1AIP1 TOX3 TP53 TP73 TPR TPX2 TRABD TRAF4 TRAM1 TRAPPC1 TRIM11 TRIM24 TRIM33 TRIP12 TRIR TRMT10C TRMT112 TRMT1L TRMT2A TRPS1 TRRAP TSEN34 TSLIG3A TSPYL1 TTF1 TTF2 TTK TUBAL3 TUBB2A TUBB3 TUBB4A TUBB6 TUBG1 TUBGCP2 TUBGCP3 TUFM TWNK TXLNA TYK2 TYMS UBAP2L UBE2D2 UBE2S UBE3C UBL4A UBR5 UBTF UBXN1 UFD1 UHRF1 UMPS UNC45A UQCC3 UQCC5 UQCRC2 URB1 URB2 USP10 USP11 USP36 USP39 USP48 USP7 USP9X UTP11 UTP14A UTP14C UTP15 UTP18 UTP6 UTRN UXT VAC14 VAPA VAPB VARS1 VCPIP1 VDAC1 VDAC2 VPS11 VPS16 VPS18 VPS29 VPS35 VPS39 VPS41 VPS4A VPS51 VPS72 VRK1 VRK2 VTN VWA8 WAPL WDR18 WDR3 WDR36 WDR48 WDR6 WDR74 WDR75 WDR82 WDR97 WIZ WRNIP1 XPO1 XRCC5 XRCC6 XRN2 YEATS2 YEATS4 YME1L1 YTHDF2 YWHAH YWHAQ YWHAZ YY1 ZBED4 ZBTB21 ZBTB24 ZBTB33 ZBTB34 ZC3H18 ZC3HAV1 ZDBF2 ZFHX4 ZFP64 ZFP91 ZFR ZGPAT ZKSCAN8 ZMYM2 ZMYM3 ZMYND8 ZNF207 ZNF280C ZNF281 ZNF318 ZNF346 ZNF512 ZNF512B ZNF579 ZNF608 ZNF609 ZNF638 ZNF644 ZNF746 ZNF768 ZNF770 ZNF865 ZRANB2 ZZZ3

Column: 41586_2023_5711_MOESM4_ESM.xlsx-L_Specificity_Score_293T_IEGMS-Symbol; 41586_2023_5711_MOESM13_ESM.xlsx-Extended_Data_2e-Protein
Genes (23): ACTL6A ARNT ARNT2 BRD8 DMAP1 EGR1 EP400 EPC1 EPC2 FOS ING3 JUN KAT5 MBTD1 MEAF6 MORF4L1 MRGBP NPAS4 RUVBL1 RUVBL2 TRRAP VPS72 YEATS4

Column: 41586_2023_5711_MOESM13_ESM.xlsx-Extended_Data_2g-GeneSymbol
Genes (6): CLDN5 CX3CR1 GFAP MOG PDGFRA RBFOX3

Column: 41586_2023_5711_MOESM9_ESM.xlsx-1d-Unnamed_0
Genes (19): ACTL6B BRD8 DMAP1 EP400 EPC1 EPC2 ING3 JAZF1 KAT5 KIAA1217 MBTD1 MEAF6 MORF4L1 MRGBP RUVBL1 RUVBL2 TRRAP VPS72 YEATS4
